Paper: PMC7132893
Source: Rummagene, which extracts columns of genes from supplementary tables. Genes are given as human symbols even where the study used another organism, and not in the table's order.

Column: 12859_2020_3468_MOESM1_ESM.xlsx-TFs-Transcription_factors
Caption: Table 2. An extended table with gene names and statistics is available (Additional file **1**)  Additional file 1. Gene lists with PubMed statistics
Genes (31): AHR, ASB11, ASB12, ASB15, CAVIN1, EYA4, GLIS1, HDLBP, HIF3A, HLF, JAZF1, KANK2, KLF5, LMO4, MYF5, MYF6, MYOCD, MYOG, NDN, NFATC4, PAX2, PAX7, PITX3, PPARG, PRDM16, TGFB1I1, TRIM31, TWIST2, VGLL2, ZEB1, ZNF423

Column: 12859_2020_3468_MOESM1_ESM.xlsx-EFs-Epigenetic_factors; 12859_2020_3468_MOESM2_ESM.xlsx-EFs-EF
Caption: Table 2. An extended table with gene names and statistics is available (Additional file **1**)  Additional file 1. Gene lists with PubMed statistics
Genes (22): ANP32E, APOBEC2, APOBEC3G, ASF1B, ASXL3, AURKA, AURKB, BUB1, CDK1, ERBB4, EYA1, HJURP, PADI1, PADI3, PIWIL4, PRKAG3, PRKCA, PRKCB, RAD54L, TOP2A, ZBTB7C, ZNF516

Column: 12859_2020_3468_MOESM2_ESM.xlsx-TFs-TF
Caption: number of non-relevant hits during the PubMed searches. The result is shown in Table **2**  Additional file 2. Gene sets used for enrichment analysis
Genes (32): AHR, ASB11, ASB12, ASB15, CAVIN1, EYA4, GLIS1, HDLBP, HIF3A, HLF, HR, JAZF1, KANK2, KLF5, LMO4, MYF5, MYF6, MYOCD, MYOG, NDN, NFATC4, PAX2, PAX7, PITX3, PPARG, PRDM16, TGFB1I1, TRIM31, TWIST2, VGLL2, ZEB1, ZNF423

Column: 12859_2020_3468_MOESM2_ESM.xlsx-Individual-Pearson
Caption: number of non-relevant hits during the PubMed searches. The result is shown in Table **2**  Additional file 2. Gene sets used for enrichment analysis
Genes (18): ASB11, ASB15, CAVIN1, HIF3A, HLF, HR, JAZF1, KANK2, LMO4, MYF6, MYOCD, MYOG, NDN, PAX7, PITX3, TGFB1I1, VGLL2, ZEB1

Column: 12859_2020_3468_MOESM2_ESM.xlsx-Individual-Spearman
Caption: number of non-relevant hits during the PubMed searches. The result is shown in Table **2**  Additional file 2. Gene sets used for enrichment analysis
Genes (12): CAVIN1, HDLBP, HIF3A, KANK2, LMO4, MYOCD, MYOG, NDN, NFATC4, PITX3, TGFB1I1, ZNF423

Column: 12859_2020_3468_MOESM2_ESM.xlsx-Individual-Fisher
Caption: number of non-relevant hits during the PubMed searches. The result is shown in Table **2**  Additional file 2. Gene sets used for enrichment analysis
Genes (18): AHR, ASB12, CAVIN1, HIF3A, HLF, HR, JAZF1, KANK2, KLF5, LMO4, MYF5, MYOCD, PAX2, PPARG, PRDM16, TGFB1I1, TRIM31, ZEB1

Column: 12859_2020_3468_MOESM2_ESM.xlsx-Individual-Sobolev
Caption: number of non-relevant hits during the PubMed searches. The result is shown in Table **2**  Additional file 2. Gene sets used for enrichment analysis
Genes (15): AHR, ASB12, CAVIN1, EYA4, GLIS1, HIF3A, HLF, KANK2, LMO4, MYOCD, PRDM16, TGFB1I1, TWIST2, ZEB1, ZNF423

Column: 12859_2020_3468_MOESM2_ESM.xlsx-Individual-Pearson_1
Caption: number of non-relevant hits during the PubMed searches. The result is shown in Table **2**  Additional file 2. Gene sets used for enrichment analysis
Genes (8): APOBEC2, ASXL3, EYA1, PRKAG3, PRKCA, PRKCB, ZBTB7C, ZNF516

Column: 12859_2020_3468_MOESM2_ESM.xlsx-Individual-Spearman_1
Caption: number of non-relevant hits during the PubMed searches. The result is shown in Table **2**  Additional file 2. Gene sets used for enrichment analysis
Genes (9): APOBEC3G, ASXL3, ERBB4, EYA1, PADI1, PADI3, PIWIL4, PRKAG3, PRKCB

Column: 12859_2020_3468_MOESM2_ESM.xlsx-Individual-Fisher_1
Caption: number of non-relevant hits during the PubMed searches. The result is shown in Table **2**  Additional file 2. Gene sets used for enrichment analysis
Genes (14): ANP32E, APOBEC3G, ASXL3, AURKA, CDK1, EYA1, PADI1, PADI3, PRKCA, PRKCB, RAD54L, TOP2A, ZBTB7C, ZNF516

Column: 12859_2020_3468_MOESM2_ESM.xlsx-Individual-Sobolev_1
Caption: number of non-relevant hits during the PubMed searches. The result is shown in Table **2**  Additional file 2. Gene sets used for enrichment analysis
Genes (15): ANP32E, APOBEC3G, ASF1B, ASXL3, AURKA, AURKB, BUB1, ERBB4, EYA1, HJURP, PADI1, PADI3, RAD54L, TOP2A, ZNF516

Column: 12859_2020_3468_MOESM2_ESM.xlsx-TFs_EFs-Pearson
Caption: number of non-relevant hits during the PubMed searches. The result is shown in Table **2**  Additional file 2. Gene sets used for enrichment analysis
Genes (26): APOBEC2, ASB11, ASB15, ASXL3, CAVIN1, EYA1, HIF3A, HLF, HR, JAZF1, KANK2, LMO4, MYF6, MYOCD, MYOG, NDN, PAX7, PITX3, PRKAG3, PRKCA, PRKCB, TGFB1I1, VGLL2, ZBTB7C, ZEB1, ZNF516

Column: 12859_2020_3468_MOESM2_ESM.xlsx-TFs_EFs-Spearman; 12859_2020_3468_MOESM2_ESM.xlsx-All-Spearman
Caption: number of non-relevant hits during the PubMed searches. The result is shown in Table **2**  Additional file 2. Gene sets used for enrichment analysis
Genes (21): APOBEC3G, ASXL3, CAVIN1, ERBB4, EYA1, HDLBP, HIF3A, KANK2, LMO4, MYOCD, MYOG, NDN, NFATC4, PADI1, PADI3, PITX3, PIWIL4, PRKAG3, PRKCB, TGFB1I1, ZNF423

Column: 12859_2020_3468_MOESM2_ESM.xlsx-TFs_EFs-Fisher; 12859_2020_3468_MOESM2_ESM.xlsx-All-Fisher
Caption: number of non-relevant hits during the PubMed searches. The result is shown in Table **2**  Additional file 2. Gene sets used for enrichment analysis
Genes (32): AHR, ANP32E, APOBEC3G, ASB12, ASXL3, AURKA, CAVIN1, CDK1, EYA1, HIF3A, HLF, HR, JAZF1, KANK2, KLF5, LMO4, MYF5, MYOCD, PADI1, PADI3, PAX2, PPARG, PRDM16, PRKCA, PRKCB, RAD54L, TGFB1I1, TOP2A, TRIM31, ZBTB7C, ZEB1, ZNF516

Column: 12859_2020_3468_MOESM2_ESM.xlsx-TFs_EFs-Sobolev; 12859_2020_3468_MOESM2_ESM.xlsx-All-Sobolev
Caption: number of non-relevant hits during the PubMed searches. The result is shown in Table **2**  Additional file 2. Gene sets used for enrichment analysis
Genes (30): AHR, ANP32E, APOBEC3G, ASB12, ASF1B, ASXL3, AURKA, AURKB, BUB1, CAVIN1, ERBB4, EYA1, EYA4, GLIS1, HIF3A, HJURP, HLF, KANK2, LMO4, MYOCD, PADI1, PADI3, PRDM16, RAD54L, TGFB1I1, TOP2A, TWIST2, ZEB1, ZNF423, ZNF516

Column: 12859_2020_3468_MOESM2_ESM.xlsx-All-Pearson
Caption: number of non-relevant hits during the PubMed searches. The result is shown in Table **2**  Additional file 2. Gene sets used for enrichment analysis
Genes (28): APOBEC2, ASB11, ASB15, ASXL3, CAVIN1, CCDC197, EYA1, HIF3A, HLF, HR, JAZF1, KANK2, LMO4, MYF6, MYOCD, MYOG, NDN, PAX7, PITX3, PRKAG3, PRKCA, PRKCB, STRIT1, TGFB1I1, VGLL2, ZBTB7C, ZEB1, ZNF516
